Paper: PMC10654915
Source: Rummagene, which extracts columns of genes from supplementary tables. Genes are given as human symbols even where the study used another organism, and not in the table's order.

Column: 41419_2023_6257_MOESM3_ESM.docx-0-Primer_pair
Caption: [41]. qPCR was performed as described [36] using published primers [23, 36, 100] (Table **S1**)  Table S1: Primers
Genes (8): CKM, GAPDH, LEUTX, MYH8, MYOG, RPL13A, TRIM43, ZSCAN4
